Gene lists read by software from the paper's tables and supplementary files (Rummagene). Names were converted to human gene symbols, whatever the organism studied; row order is not kept.

Genes (788): RPS12, NOP58, NAMPT, RAB1A, NONO, PRPF19, PC, COPA, CPS1, LDHA, SQSTM1, ACTR3, TXNDC12, IDH2, NACA, RPL13, RPL22, RANBP1, ABCE1, TJP2, PRDX4, CDK12, LGALS1, RPL23A, ACIN1, MYH14, RAB10, RPL7A, VARS1, KPNA2, RPS3A, CPSF6, RPL5, ANXA8L1, SRM, PRKAR2A, EIF4A3, RPRD1B, LMNA, RPS20, PICALM, PDS5A, LRRC59, ARL6IP5, SRSF1, S100A16, PDHB, CDK1, AK2, CAPNS1, UCHL5, TXNDC5, RPL3, SACK1H, RAB3A, CAPN2, KRT74, KARS1, PTBP1, HNRNPA3, WARS1, FASN, EMC2, UBE2M, RBM14, HMGB1, GMPS, MACROH2A1, RPS19, HSPA8, CSE1L, TOP2A, RNH1, RPS9, CDV3, RAB5C, HSPH1, PSPC1, NIT2, CNP, MYH9, PRDX6, EIF2S2, ARF1, SF3B2, CCDC6, TUBB6, ESYT1, RPS21, EIF4A2, ACP1, RPL30, NDUFV1, TUBB2A, RNF114, STRAP, HNRNPAB, HADHA, PRDX5, PRMT1, OLA1, RPS7, EIF1AX, ARCN1, ATP2A2, MRPL49, GAPVD1, SAFB, PSMD2, ILF3, ECH1, INF2, DAZAP1, TRIM28, PABPC1, MCCC2, ERBB2, RPL21, THEM6, NQO1, EFTUD2, MARCKS, SRSF6, TOMM70, TBL3, IDH3A, GNB1, ACADM, ZFR, LAD1, ACTA2, DDX39A, LDHB, TUBB, HSP90AB1, EIF3E, RPL27A, EIF2S1, ARPC3, EIF3F, TPR, RPL9, CAPRIN1, GRHPR, CALM1, EWSR1, NAP1L1, TLN1, ALDOA, VCP, AP2A2, NEDD8, SET, TPP2, LETM1, HNRNPF, CTNND1, SERBP1, EIF3B, CPNE3, GDI2, TACC2, CNOT12, COPE, VPS35, RARS1, PRKRA, SEC31A, RPSA, DARS1, CTTN, PA2G4, RNPEP, SMARCA5, PDCD6IP, DDX1, XRCC5, TPM3, CS, BAG3, MTREX, NCBP1, MAPRE1, MYL12A, COPG1, RUVBL2, NDUFV2, STIP1, COPB2, RPL18A, CDC42, NUCLEOLIN, RPL35A, EPCAM, RPN2, RPL13A, ENO1, G3BP2, RAB7A, BUB3, EHD2, EIF1B, CAPS, CCT3, SAR1B, TPD52, PSME1, PTGES3, CBR1, LMNB1, CTSD, MTAP, IPO5, MYOF, CCT7, CYRIB, FLNC, YBX3, HSP90AA1, TFRC, BOP1, RPL10A, G6PD, LRPPRC, SSRP1, NSUN2, SH3GLB1, ACAT1, RAC2, TPM4, RHOT2, ST13, DDX3X, EPS8L2, HYOU1, COX6B1, EEF1B2, ACBD3, HSPE1, SFPQ, STAT3, EIF4G1, NSFL1C, HNRNPR, TRAP1, ARHGDIA, GNB2, ARPC4, RBBP4, TRPS1, HNRNPH1, KRT19, ADSS2, SBDS, TXN, IPO4, NUP93, H4C14, PGRMC1, SEPTIN9, SLC25A13, CNDP2, RPS24, LRRC47, RBBP7, RBMX, EIF4E, ANXA1, IDH1, EIF3L, SNRNP200, KRT8, COPZ1, EMD, CALD1, PNKP, MYO1C, SFXN1, ARPC2, REEP5, FSCN1, PSMD6, VAT1, RPL6, AHCYL1, TNPO1, AGR2, ATP6V1H, RPS27A, RPS10, H2BC3, HK1, NUP88, WDR1, HDLBP, HK2, CPT1A, VCL, SLC7A5, HNRNPD, CLTC, EIF2S3, USP7, RPL8, CHD4, XRCC6, RHOG, TK1, EEF1G, COPS2, ANXA2, ALDH4A1, DPYSL2, RPL27, RPS11, CORO1B, ALDH7A1, AIP, PUF60, H2AC11, HNRNPDL, CBX3, PAICS, SPTBN2, RPS13, RPL12, SF3B1, TPI1, PHGDH, PPP2R1A, AHCY, RPL17, RPL15, SMARCC2, RAB2A, PCNP, RAB6C, CTSC, RPL35, RPS4X, PRDX2, PDCD4, HARS1, HNRNPU, UBE2K, SF3A1, COPB1, ESYT2, CRIP2, ATP5F1A, EEF1A1, RACK1, RAD23B, CCT6A, LRRFIP1, IMMT, POLR1G, RPS2, PCNA, TIMM50, GRB7, GNAI3, NUMA1, STOML2, RPS27, DYNC1H1, EIF6, RPL18, MTA2, SRP68, BAIAP2, IARS2, NASP, HSPA4L, OPA1, PGK1, ADAR, HNRNPL, ATP5F1B, PPL, CYB5A, HSPA9, AP2B1, PKP3, PSMC4, LARS1, RPS8, PRDX1, KRT7, IQGAP1, RPL31, CSRP1, CHCHD2, IARS1, RAN, PFN1, NSF, S100A11, FBL, FXR2, CLUH, RPL28, PSMD12, RAB14, RRM1, NME1, SYMPK, PARP1, SPTAN1, CCT4, IPO7, MDH2, RPL23, PKM, GART, AHNAK, PCBP1, SLC25A10, CRYZ, YWHAG, TUBA4A, ACTN4, EIF4H, HNRNPA0, PPIA, DNAJB1, RPS18, PPA1, CAD, AKR1A1, SRSF5, ALYREF, TUBA1C, FUS, ASS1, ATAD3A, TES, RPS25, FAM120A, CORO1A, APEX1, HSPA5, RPS23, RCC1, PLS3, RPL7, EEF1D, XPO1, SMARCA4, RANBP2, H3-3A, OXSR1, RAB1B, ARF5, RTCB, MGST1, EIF3A, PSMD13, SCIN, CAPZB, NARS1, NANS, CACYBP, NDUFS3, PSME2, SRPRA, TXNL1, CCT8, PDIA3, POR, IMPDH2, LUC7L2, CRABP2, SELENBP1, YWHAB, ADK, P4HB, HSPB1, EPRS1, SF1, G3BP1, EZR, ECHS1, GNAI2, RPS14, UAP1L1, ENO3, PREX1, ITPA, PRKCSH, MAGOH, FAR1, SPR, ATP1A1, FKBP4, PYM1, SEPTIN11, ESD, STARD10, LMNB2, TUBB4B, ACTB, KRT80, NDUFS1, DLD, PSMD4, RPS3, ATP2A3, SYNCRIP, CKMT1A, RPLP1, ACTR1A, PSMC1, HSPA1A, MCM6, PRPF40A, TCOF1, PRPS1, NAP1L4, CAP1, USO1, NDRG3, RPN1, TUBB2B, SDHA, CNN3, PPM1G, RRBP1, ATIC, MTDH, GNAS, SCAMP3, ATP5PO, COMT, RPS15, AIMP1, EIF4A1, CAPZA2, UBA2, RPL10, SRSF7, RPL26, SUPT16H, EIF2B4, RPL14, KRT18, PRKAR1A, EHD1, CKB, SRSF8, PSMC3, AARS1, AAMP, DNAJB4, CKAP4, PPT1, H1-5, SND1, ALDOC, PDIA6, PYGB, PFKP, CLIC1, DDX47, OAT, UBA1, ILF2, RPS6, EIF5AL1, FLNB, PPP1CB, DDX5, SEC61B, HADH, NEDD4, PHB1, NPM1, PRKDC, SMC2, SEC24C, ABCF2, SF3B3, BZW2, RPLP0, SCRN1, CFL1, FLNA, RAB6A, KTN1, VAPB, TUFM, EMG1, RPLP2, COPS4, GAPDH, TALDO1, CLTA, PCBP2, FN1, DHX9, CAVIN1, HPRT1, SRRT, NAT10, CALR, MYL6, HNRNPUL2, ELAVL1, NOP56, APRT, GCN1, DBNL, MCCC1, CNBP, YWHAH, RBM39, YWHAE, S100A14, BCAS1, POTEJ, UBE2V1, GSTM3, DHRS2, IMPDH1, RALY, DECR1, YBX1, FKBP1A, CCT5, GTF2I, ACACA, KRT4, SCFD1, YWHAZ, ARF4, LRBA, PHF5A, DNMT1, EIF4G2, GFPT1, GOLPH3, RAB11B, HNRNPK, H2AC18, HADHB, LIMA1, SRSF3, KPNB1, ZYX, DNAJA2, GLUD1, EIF3D, AP2M1, DSP, ACAT2, EXOSC6, FARSA, BTF3, TRIM25, ADH5, RSL1D1, UNC13D, ACLY, H2AZ2, RANGAP1, HDGF, SORD, SEPTIN7, CTPS1, DCXR, CALU, CNPY2, STAU1, HNRNPA2B1, DDX42, PFKM, DDX17, ARPC1B, HOOK1, PDAP1, C1QBP, YWHAQ, API5, RCC2, USP5, SPTBN1, UBE2N, RPS5, DNAJA1, GSN, FBP1, LUC7L3, HNRNPA1, HNRNPC, EPPK1, DLAT, CCT2, EEF2, HNRNPM, RPS17, PLIN3, PLEC, HSPD1, KIF5B, TMPO, ACO2, YAP1, MDH1, FH, PDXDC1, ACTN1, SSB, CFL2, ALDH2, SRP14, MYBBP1A, SNRNP70, TARDBP, HSPA1L, TTLL12, MATR3, CLIC4, SEC22B, PARK7, AHSA1, CMPK1, SLC25A6, RBM25, TOP1, FEN1, UBE2L3, PSMD3, DCTN1, PHB2, EIF5B, ACSL3, HMGCS1, P4HA1, MTA3, PSMC2, TPM1, EIF3C, KHSRP, RPL4, TRMT1L, KPNA4, S100A10, TKT, PRDX3, RUVBL1, CSDE1, UFM1, PDIA4, PSMD1, SCP2, CAPZA1, TCP1, CHORDC1, HSPA4, VIM, CANX, NHERF1, ZNRD2, ACAA1, DHX15, CDC37, PARVA, PRPF8, MTHFD1, FUBP1, PGD, PGAM1, DDX21, RPL19, HSD17B10, RBM28, UGP2, GDI1, SF3A3, DLST, MSN, PEBP1, FXR1, CAND1, GANAB, DSTN, HSP90B1, RPL11
Column: oncotarget-07-11539-s003.xlsx-A_Proteomes-Unnamed_4

Genes (431): GFPT1, GDI2, IMMT, KRT7, GNAS, TRIM28, NAT10, CMPK1, PDXDC1, ADAR, SDHA, HNRNPC, ARCN1, LDHA, PRDX5, PKM, CAPZA1, ACAA1, ATAD3A, HNRNPF, ALDH7A1, CTNND1, LARS1, CCT5, CKMT1A, PDIA3, SEC22B, TRMT1L, ARPC4, CDK1, PRDX3, HNRNPH1, RCC2, OPA1, HNRNPA2B1, ILF2, SBDS, IMPDH2, SF3B1, SNRNP70, AKR1A1, HOOK1, COPB2, ALYREF, UBA1, MTHFD1, GSTM3, KHSRP, HSPA1A, PPT1, IARS1, WARS1, SMARCC2, CAPN2, SAR1B, PFKM, SRRT, CTSD, RPL13, CBX3, SND1, ATP1A1, USO1, GANAB, SLC25A6, PC, LAD1, G3BP2, ILF3, RPL7, SCFD1, CKAP4, SFXN1, RHOT2, LRRFIP1, HNRNPR, USP7, EWSR1, MACROH2A1, TCOF1, SELENBP1, CNPY2, LRPPRC, EPPK1, HNRNPUL2, PSME1, AP2M1, BZW2, KRT18, EPCAM, SPTBN2, HADHA, PDCD6IP, RBMX, FH, TALDO1, SLC7A5, MCCC2, EEF1B2, MGST1, COMT, HNRNPM, EZR, SPTAN1, EXOSC6, TES, TACC2, PYM1, MYBBP1A, KRT4, OLA1, CHD4, PYGB, GAPDH, CPNE3, G3BP1, CLUH, GMPS, SLC25A10, AIMP1, IMPDH1, PKP3, CPS1, TPP2, HSPA8, RPL9, RCC1, CNDP2, SLC25A13, IDH2, COPE, ACAT2, PRKCSH, STOML2, PFN1, CANX, SRSF1, ALDH2, ATP6V1H, S100A16, RBM28, HNRNPL, EIF4E, SCIN, HSPD1, MCCC1, EIF4G1, RAB6A, HSD17B10, MTA2, PPL, STIP1, ZYX, CCDC6, H1-5, CTSC, IDH3A, CTTN, FEN1, PRDX1, APEX1, G6PD, ACSL3, PTGES3, PTBP1, PSPC1, CBR1, ECH1, SMARCA4, CRIP2, EIF5B, AHSA1, GTF2I, CAPS, LRBA, APRT, S100A14, SORD, TRIM25, RARS1, SET, NDUFV1, SSB, RPS24, DHRS2, KARS1, FKBP4, SSRP1, VARS1, TOMM70, ESYT1, EPRS1, ADK, TRAP1, IPO4, NDRG3, GAPVD1, FBL, PSMD12, NARS1, H2BC3, SEC24C, VAPB, EEF1D, CHCHD2, OXSR1, PDIA6, RPS18, S100A11, ERBB2, TK1, TUFM, CKB, ACP1, PNKP, HK2, NAMPT, RPL13A, P4HA1, RSL1D1, CNP, TFRC, SRP14, RPS25, RPL15, TOP2A, TXNDC5, CPT1A, DAZAP1, PCNP, MRPL49, ASS1, PREX1, RNPEP, EMG1, ACADM, PPA1, SPR, CSRP1, GNAI3, SCRN1, TKT, LDHB, DDX47, PARP1, XRCC5, SAFB, GRB7, PPP1CB, PDHB, KRT8, ARPC1B, HSP90AA1, XRCC6, CAPZB, ACLY, CORO1B, RPRD1B, TPD52, HMGB1, ALDOA, COX6B1, ZFR, SUPT16H, BCAS1, IQGAP1, PPIA, C1QBP, TRPS1, NAP1L1, HSPH1, HSPB1, TXN, CSE1L, THEM6, PDAP1, INF2, SACK1H, HSPA9, RPS27A, RAB11B, RANBP2, PAICS, CCT8, NOP56, PRDX6, RUVBL1, AK2, OAT, RAD23B, VPS35, UNC13D, DLD, HK1, LUC7L2, STAT3, MARCKS, NUCLEOLIN, PARK7, ATP5F1A, NDUFS3, FAM120A, CNOT12, DSTN, CCT3, CORO1A, STARD10, HADHB, TIMM50, NHERF1, ACTA2, LRRC47, AGR2, ATP5PO, PGRMC1, PHF5A, SYMPK, LIMA1, TNPO1, HADH, COPA, PRDX2, POLR1G, CRYZ, ACIN1, NSF, DLST, HDGF, DLAT, CAP1, SFPQ, MTA3, PRKAR2A, MAGOH, ENO1, CALR, TPR, CCT4, NDUFS1, HARS1, NQO1, PHB2, ITPA, PRKDC, TMPO, DDX1, TBL3, EMD, RPN2, ARHGDIA, FUS, FAR1, TOP1, TTLL12, CS, RANGAP1, PSME2, PRPF40A, ESYT2, PPM1G, NSUN2, SEPTIN9, CLIC1, RBM14, RNH1, TUBB, CRABP2, SRPRA, EIF3C, HNRNPD, CAND1, CACYBP, RPLP1, DECR1, RAB1B, PHB1, POR, EIF4A2, GART, ALDH4A1, YWHAB, TJP2, SRSF6, KRT19, RPL14, RAC2, RAB5C, SRP68, MTREX, KPNA2, DSP, MYO1C, DHX9, ATP5F1B, RPS27, RPL22, NIT2, CPSF6, DDX17, RALY, HNRNPDL, SNRNP200, DDX21, TUBB4B, CCT2, DCXR, SCAMP3, AHCYL1, RNF114, EPS8L2, EIF4A3, CAPNS1, NCBP1, ARF4, SMARCA5, GRHPR, ACAT1, RRBP1, PLIN3, SRSF3, NANS, RUVBL2, HYOU1, GOLPH3, ECHS1, FUBP1, NUP88, FASN, TXNDC12, NUMA1, MDH2
Column: oncotarget-07-11539-s003.xlsx-B_Parental_up-regulated-Unnamed_2

Genes (180): PRDX4, HNRNPAB, PA2G4, PCNA, HNRNPA3, BAG3, EEF1G, RPLP2, ARPC2, RPS14, HMGCS1, EIF5AL1, PSMD1, PSMC4, YWHAE, GNAI2, RPS6, FXR2, MYL6, COPG1, EIF3E, RAB2A, RPL7A, SEC61B, ABCE1, RPL17, PGD, AARS1, LGALS1, MSN, PHGDH, RPL19, RANBP1, CLIC4, PCBP1, HPRT1, RACK1, ACACA, CAVIN1, NACA, PSMD4, FN1, STRAP, ACTN1, RPL3, RPL4, YAP1, VCL, CSDE1, RPL23A, RPS17, ARL6IP5, MAPRE1, VCP, COPS2, TPI1, EIF4A1, BOP1, MYOF, RPLP0, YWHAZ, EIF2S1, YWHAG, API5, RPS15, LMNA, PPP2R1A, PUF60, RAN, CAD, FLNA, HSPA4, PLEC, MYH9, FSCN1, PSMC2, NSFL1C, KTN1, SPTBN1, RPL28, H3-3A, SEPTIN11, PSMD6, DCTN1, TUBA4A, TLN1, HSPA5, PRKAR1A, RTCB, DNAJA1, WDR1, GSN, DPYSL2, CYB5A, NEDD4, FXR1, RPL35, SQSTM1, EEF2, SRSF8, CALU, UAP1L1, EIF3L, EIF2S3, RPS9, RPL27, S100A10, BTF3, DNMT1, BAIAP2, EIF3F, PABPC1, CTPS1, AP2B1, RPL18, RPL12, RPS20, EHD2, ANXA1, VAT1, LRRC59, CYRIB, ACTR1A, SRM, MCM6, EIF2S2, GLUD1, ARF5, CLTA, EIF3D, CDV3, EFTUD2, UGP2, PARVA, PSMC3, IARS2, RPL35A, MTAP, CALD1, PSMD3, RPL6, EIF4H, RRM1, COPS4, YBX3, MYL12A, ESD, YBX1, ANXA8L1, SEC31A, EIF3A, UBE2M, SF3B3, TARDBP, EHD1, HDLBP, NME1, RPS3A, ACTN4, SERBP1, TXNL1, CNN3, VIM, EIF1AX, UBE2K, SH3GLB1, ST13, AAMP, CLTC, EIF4G2, SMC2, UBE2V1, ABCF2, AHNAK, EMC2, ANXA2, PGAM1, RPS4X, RBBP4, KPNB1
Column: oncotarget-07-11539-s003.xlsx-C_Resistant_up-regulated-Unnamed_2

Paper: PMC4905492
